Paper: PMC4659627
Source: Rummagene, which extracts columns of genes from supplementary tables. Genes are given as human symbols even where the study used another organism, and not in the table's order.

Column: pone.0143329.s008.docx-0-Gene_Transcript
Caption: transcriptome exhibiting high similarity to 20 human proteins associated with different functions and pathways (**S4 Table**)  Transcripts analyzed in the Mediterranean chameleon and their respective human protein accession numbers (Genbank).(DOCX)  Click here for additional data file
Genes (9): ANKRD11, AQR, DDX56, HSD17B4, LARS1, POLE2, PUM3, RBM5, VPS11

Column: pone.0143329.s008.docx-0-Gene_Transcript_1
Genes (8): ACAD9, ARHGEF5, ETFA, MARS2, MRPL30, SDHC, TAP1, TCIRG1
